Paper: PMC11295574 (part 7 of 13)
Gene lists read by software from the paper's tables and supplementary files (Rummagene). Names were converted to human gene symbols, whatever the organism studied; row order is not kept.

Column: mmc3.xlsx-Table_S3-Unnamed_34
Genes (1091): AADAC, ABCA7, ABCB9, ABCC3, ABCC8, ABLIM2, ABRA, ACKR1, ACOT7, ACR, ACTG2, ACTN1, ACTR3B, ADAD2, ADAM22, ADAM23, ADAMTS3, ADAMTS8, ADAMTSL2, ADCY9, ADGB, ADGRB2, ADGRF1, ADGRL2, ADIG, ADORA1, ADRA1B, AGRP, AHNAK2, AJAP1, AK5, AKAP5, AKR1B15, ALDH3A2, ALDH8A1, ALG1, ALLC, ALOX15, ALOX15B, ALX1, AMACR, AMDHD1, AMDHD2, AMY2A, AMY2B, AMZ1, ANKK1, ANKRD13A, ANKRD24, ANKRD27, ANKRD30B, ANKRD33B, ANO7, ANXA11, ANXA3, ANXA5, AOC1, AOC3, AP1G2, AP1S3, APLF, ARAP2, ARGFX, ARHGAP18, ARHGAP39, ARHGAP44, ARHGAP9, ARL5C, ARMC2, ARMC3, ARMH1, ARPC5L, ARPP19, ART1, ART5, ASAP3, ASB5, ASIC5, ASPHD2, ATF6, ATF7-NPFF, ATG5, ATP10A, ATP2B2, ATP6V1H, ATP8B1, AVPI1, AXIN1, B3GAT2, B3GLCT, B3GNT3, B3GNT6, B3GNT8, B4GALNT2, B4GALNT3, BACE2, BAHD1, BAIAP2, BCL2L10, BDNF, BHLHE40, BHMT, BIRC5, BMAL1, BMAL2, BMERB1, BMPER, BRINP1, BRINP2, BSN, BTBD16, C10orf67, C16orf95, C19orf12, C19orf38, C1QTNF8, C2CD4D, C2orf92, C3orf52, C3orf80, C4orf50, C5AR1, C5orf47, C5orf58, C9orf152, CA10, CA11, CAB39L, CABP1, CABP5, CACNA1B, CACNA1C, CACNA1E, CACNA1F, CACNA1G, CACNA2D4, CACNB4, CACNG2, CACNG6, CADPS, CADPS2, CAMK1D, CAMK2A, CAMKK1, CAMKK2, CAPN13, CAPN15, CAPSL, CATSPERG, CATSPERZ, CBLN2, CCDC110, CCDC13, CCDC134, CCDC146, CCDC158, CCDC159, CCDC175, CCDC3, CCDC33, CCDC61, CCDC62, CCDC63, CCK, CCL2, CCL26, CCM2L, CCN4, CCNP, CCR3, CCR9, CD151, CD300LB, CD52, CDA, CDC14B, CDC42BPG, CDC42EP5, CDC50B, CDCP2, CDH12, CDH6, CDK6, CDKL2, CDKL5, CELF4, CELSR1, CENPL, CENPT, CEP43, CEP70, CERS3, CES5A, CETP, CFAP157, CFAP251, CFAP299, CFAP46, CFAP52, CFAP65, CFAP70, CFAP73, CFAP74, CFHR5, CFP, CGA, CHEK2, CHMP3, CHST1, CHSY3, CIDEA, CIMIP2C, CITED1, CLEC2L, CLPSL1, CLPSL2, CLSTN2, CLSTN3, CLTCL1, CMTM2, CNKSR2, CNNM1, CNNM4, CNTN6, COG1, COL13A1, COL16A1, COL19A1, COL24A1, COLEC11, COMMD3-BMI1, COMP, CORIN, COX7A2L, CPA4, CPLANE2, CPLX2, CPLX4, CPNE4, CPNE5, CPNE9, CPT1C, CR2, CRABP1, CRACDL, CREB3L1, CREB3L3, CREG2, CRTAC1, CRX, CRYBB2, CRYL1, CSGALNACT1, CT55, CTDSPL, CTNNA3, CTNNAL1, CTRB1, CUX1, CWH43, CYP24A1, CYP26C1, CYP27B1, CYP2S1, CYP39A1, CYP4A11, CYP4F22, CYS1, CYSLTR1, CYSRT1, DAND5, DCAF12L2, DCDC2B, DCDC2C, DCHS2, DCSTAMP, DDB2, DDIT4L, DEFB134, DENND3, DENND6B, DGKH, DGKI, DGKZ, DHDH, DLGAP2, DLGAP3, DLX4, DMBT1, DMTN, DNAAF3, DOC2A, DOK7, DPYS, DRD2, DRD5, DRGX, DUSP5, DUXA, DYSF, EBI3, EEF1AKMT3, EEIG2, EFCAB12, EFCAB3, EFCAB9, EFNA5, EFNB1, EGF, EGFLAM, EGR1, EGR2, EGR3, EHD3, EHF, ELANE, ELF3, ELK3, ELOVL7, EME2, EMX1, EPB41, EPB41L4B, EPHA10, EPHA4, ERC2, ERICH4, ERN1, ERVFRD-1, ESPNL, ESRRG, ETHE1, ETV7, EXPH5, EXTL1, FAM153A, FAM187B, FAM237A, FAM78A, FAP, FATE1, FBN1, FBXO32, FBXO40, FCAR, FCER1A, FCN3, FGF10, FGF16, FGF23, FGF5, FHL2, FIGLA, FITM1, FKBP1A, FMN1, FNIP1, FOLR3, FOSL2, FRAS1, FSCN2, FSTL4, FUT6, FXYD3, FXYD5, GABRA5, GAGE10, GALNT11, GALNT14, GALNT2, GALNT9, GALNTL5, GARIN1B, GAS2L3, GASK1B, GBA1, GBE1, GCNA, GCNT1, GCNT4, GCSAML, GDPD5, GEMIN7, GFOD1, GFRA1, GGTLC1, GIP, GJC3, GJD4, GLB1L3, GLDC, GLIS1, GLS, GNAO1, GNB1L, GNB4, GNG2, GNG3, GNG4, GNG7, GNLY, GNPNAT1, GNRH2, GOLGA8T, GOLT1A, GPA33, GPATCH2, GPBAR1, GPR135, GPR153, GPR160, GPR6, GPR63, GPR78, GREP1, GRHL1, GRK7, GSDMA, GSDMC, GSG1L, GSTA1, GUCA1A, GYS1, H2AC21, H2BC26, HABP4, HAO1, HAO2, HAS2, HAUS3, HAVCR1, HCRTR2, HDAC4, HECW1, HGF, HHLA1, HJV, HLF, HOMER1, HORMAD1, HOXD3, HPN, HPSE2, HRH2, HRNR, HS3ST2, HS3ST4, HSFY2, HSPA12A, HTR6, IFI35, IGLL5, IGSF21, IGSF22, IHH, IL17D, IL18RAP, IL19, IL21R, IL34, IL5RA, IL7R, IL9R, INHBA, INHBE, INKA2, INPP5A, INSYN2A, IQCF1, IQCF3, IRAG2, ISLR, ISY1-RAB43, ITGA11, ITGA2B, ITGB8, ITIH4, ITPR1, IYD, JAKMIP1, JPH1, JPH3, JSRP1, KALRN, KAZALD1, KCNA1, KCNAB2, KCNC1, KCNG3, KCNH3, KCNH4, KCNIP2, KCNIP3, KCNIP4, KCNJ9, KCNK12, KCNK4, KCNK6, KCNN1, KCNV1, KCTD1, KCTD14, KCTD16, KDF1, KDM1B, KIAA0513, KIF12, KIF4B, KISS1, KLC3, KLF10, KLF17, KLHL1, KLK7, KLRD1, KREMEN2, KRT23, KRT33B, KRTDAP, LAMA4, LAMP3, LAYN, LCN8, LGALS1, LGI1, LGI4, LHFPL5, LHX5, LILRA5, LIM2, LIN7A, LINGO1, LIPM, LMOD3, LNX1, LRFN2, LRG1, LRGUK, LRRC52, LRRC75A, LRRIQ1, LRRN2, LSAMP, LTB4R, LTBP1, LTBP2, LURAP1, LYSMD4, LYZL4, M1AP, MAB21L3, MAFA, MAGI3, MALL, MAMDC2, MAN2B2, MAP1S, MAP2K1, MAP6, MAPK11, MARCHF10, MARS1, MAST3, MCF2L2, MCHR2, MCM10, MCTP2, ME1, MED27, MEF2D, MEI1, MELK, MGAT5, MICAL2, MIP, MISP, MMD, MMP16, MNAT1, MNMIP1, MOGAT3, MORN5, MOS, MOV10L1, MOXD1, MPP4, MPP7, MREG, MRGPRX2, MSRB3, MTA3, MTBP, MTHFR, MTMR11, MUC12, MUC5B, MUC6, MYH6, MYH7, MYL3, MYL5, MYO1B, MYOCD, MYOM2, NAF1, NCR3LG1, NDFIP2, NECAB1, NECTIN4, NELL1, NELL2, NEU3, NGEF, NHLH1, NHSL2, NIBAN3, NIN, NLK, NOL4L, NOTO, NOX1, NPAS2, NPAS4, NPC1L1, NPFFR2, NPHP4, NPIPA8, NPPB, NPTX1, NPY1R, NR1I2, NR4A2, NR4A3, NRAP, NRG1, NRGN, NT5DC4, NTMT2, NTNG2, NTRK1, NUAK1, NUMBL, NWD2, NXF3, NXPE2, OC90, OCEL1, OCM2, OIT3, OLFM1, OLFM3, OLFML2B, ONECUT3, OPN3, OPN4, OPRK1, OPTN, OR14I1, OR2L13, OR6A2, ORC1, OTOA, OTOG, OTUD3, OXGR1, OXT, P2RY6, P4HA2, PABPC1L, PADI1, PASK, PCDH1, PCSK1, PCSK2, PDE1A, PDE2A, PDE4A, PDE4C, PDE6H, PDILT, PDLIM2, PDP1, PDXP, PDZD7, PDZRN4, PEX19, PGA4, PGBD5, PHYHIP, PI4KA, PIP4K2C, PIP5K1C, PITPNM3, PKDCC, PKLR, PLA2G12B, PLA2G2C, PLA2G4A, PLA2R1, PLAC9, PLCZ1, PLD5, PLEKHA6, PLPP7, PLXDC1, PNLDC1, PNPLA1, POLD1, POLN, POLR3G, POSTN, POTEC, POU2AF2, POU2F2, POU5F1B, POU6F2, PPARD, PPARG, PPARGC1B, PPEF1, PPEF2, PPFIA4, PPP1R14C, PPP1R1A, PPP1R7, PPP2R2C, PPP6R1, PRDM11, PRICKLE1, PRICKLE3, PRKAG2, PRKCB, PRKCZ, PRLR, PRMT8, PROC, PROKR1, PRORP, PRRX2, PRSS3, PRSS56, PRTN3, PSMA8, PSTPIP2, PTGER3, PTGIR, PTGS2, PTH, PTPDC1, PTPN3, PTPN6, PTPRH, PTPRQ, PTPRR, PTPRU, PWWP3B, PXYLP1, PYY, RAB11FIP3, RAB11FIP5, RAB15, RAB37, RAB3D, RAB40AL, RAB40C, RABGEF1, RAI2, RALYL, RAP1GAP, RAP1GAP2, RAPGEFL1, RAPSN, RASAL1, RASGEF1A, RASGEF1C, RASGRP1, RASSF3, RBBP8, RBFOX3, RBMS1, RCAN2, RCVRN, RDH12, REEP3, RELB, REN, REP15, RFPL2, RFPL3, RFTN1, RGS12, RHEBL1, RIMS2, RIMS3, RIN1, RIT2, RNF112, RNF150, RNF152, RNF212, ROS1, RRAD, RRAS2, RRP12, RSPH6A, RSPO4, RTN4R, RTN4RL1, RTN4RL2, RXFP1, RYK, S100A10, S100A12, S100P, SACK1A, SACK1C, SACK1E, SAMD3, SATB2, SBK1, SBK2, SBSN, SCN1B, SCN4B, SCN7A, SCPPPQ1, SCT, SDHD, SDR16C5, SDR9C7, SEC14L5, SEMA6D, SEPTIN12, SERPINF1, SETBP1, SEZ6L, SGPP2, SH3BGRL2, SH3BP1, SH3GL1, SH3GL2, SHC3, SHKBP1, SIDT1, SIRPA, SKAP2, SLAMF1, SLAMF6, SLC12A3, SLC15A1, SLC16A6, SLC17A6, SLC17A7, SLC20A1, SLC22A1, SLC22A14, SLC22A9, SLC24A4, SLC25A31, SLC25A43, SLC26A4, SLC28A1, SLC2A9, SLC30A4, SLC35D3, SLC35D4, SLC36A1, SLC38A8, SLC39A11, SLC39A14, SLC43A1, SLC4A11, SLC60A1, SLC6A17, SLC6A6, SLC6A7, SLC7A8, SLC7A9, SLC8A2, SLCO2A1, SLITRK1, SMAD3, SMCO1, SMCO2, SMIM12, SMIM32, SMIM36, SMIM43, SMPX, SMYD1, SNAP25, SNCA, SNTB1, SNTB2, SNX31, SOCS2, SOHLH1, SORBS2, SOST, SOX5, SP6, SPA17, SPAG6, SPAM1, SPATA2L, SPATA31G1, SPEF2, SPMIP10, SPMIP6, SPO11, SPOCK1, SPP2, SPTBN5, SPTSSB, SRPX, SSBP4, SSC5D, SSMEM1, SSTR2, SSUH2, ST8SIA2, ST8SIA3, ST8SIA5, STAC2, STAC3, STARD4, STAT6, STEAP4, STK32B, STK32C, STK38L, STK40, STMND1, STPG1, STPG2, STRC, STUM, STXBP5, STYK1, SULF1, SULT1A2, SUSD4, SV2B, SWAP70, SYNE4, SYNJ2, SYNPO, SYT1, SYT10, SYT5, SYT7, SYTL1, TAFA3, TAGLN3, TAMALIN, TATDN2, TBR1, TC2N, TCEA3, TCN1, TDO2, TDRD5, TEAD4, TEKT5, TENM3, TENM4, TESC, TEX2, TEX26, TEX29, TGFA, TGFBR3L, TH, THBS3, THEMIS, THY1, TIGAR, TINCR, TLR8, TM6SF1, TMC4, TMEM132D, TMEM150C, TMEM163, TMEM171, TMEM178A, TMEM179, TMEM184A, TMEM196, TMEM200A, TMEM236, TMEM244, TMEM38A, TMEM40, TMEM82, TMPRSS11E, TMPRSS7, TNFRSF13B, TNFRSF19, TNNT1, TNNT3, TNS4, TOLLIP, TOM1L1, TP53I3, TP53TG3C, TPBG, TPD52, TPMT, TRAIP, TRAM2, TRAPPC1, TRAPPC5, TRHDE, TRIM11, TRIM17, TRIM49D1, TRIM50, TRIM69, TRIML2, TRMT44, TRPC4, TRPC5, TRPC5OS, TRPM2, TRPM4, TRPV2, TSPAN13, TSPAN17, TSPAN19, TSPEAR, TSSK4, TTLL11, TTLL8, TUB, TUBA3C, TUBA4A, TUBB1, TUBB8B, TULP1, TUNAR, UBE2C, UBR7, UCMA, UCN3, UCP3, UNC13A, UNC13B, UNC5A, UNC5C, USH2A, USP43, UTF1, VEGFD, VIPR1, VN1R2, VPS13A, VPS37B, VSTM2B, VWA3A, WDR62, WEE2, WFIKKN1, WNT2, WNT3, XKR7, ZAR1, ZAR1L, ZDHHC11, ZDHHC14, ZDHHC23, ZFHX2, ZNF19, ZNF208, ZNF365, ZNF385B, ZNF560, ZNF574, ZNF576, ZNF597, ZNF648, ZNF679, ZNF684, ZNF697, ZNF705A, ZNF804A, ZNF804B, ZNF816, ZNF831, ZNF846, ZSWIM2

Column: mmc3.xlsx-Table_S3-Unnamed_37
Genes (1197): A1CF, AARD, ABCA12, ABCB11, ABCC12, ABI3BP, ABITRAM, ABLIM3, ABRACL, ACAN, ACOD1, ACOT12, ADAD2, ADAM11, ADAM2, ADAM23, ADAM29, ADAMTS15, ADAMTS4, ADAMTS8, ADAMTSL1, ADAMTSL5, ADCY1, ADCY7, ADGRF4, ADGRG6, ADORA1, ADRA2A, ADRB1, ADTRP, AEBP2, AGAP2, AGBL3, AGBL4, AGRP, AHNAK2, AJAP1, AJM1, AKR1C3, AKR1C4, AKTIP, ALB, ALDH1A2, ALKBH6, AMBP, AMOTL1, AMY2A, ANGPTL1, ANGPTL5, ANGPTL6, ANKRD1, ANKRD24, ANKRD30BL, ANKRD33B, ANKRD45, ANKRD6, ANKRD62, ANKS4B, AOC1, APBA1, AQP7, AQP9, AREG, ARG1, ARHGAP22, ARHGAP39, ARHGAP44, ARHGAP8, ARHGEF28, ARL2, ARMC12, ARPP21, ARRDC1, ARSJ, ART5, ASAH2, ASAH2B, ASAP1, ASB5, ASCL4, ASCL5, ASGR2, ASIC2, ASIC5, ASPHD2, ASTN2, ATF7-NPFF, ATF7IP2, ATG9B, ATP2A3, ATP2B1, ATP2B4, ATP2C2, AUNIP, B3GALT2, B3GNT4, BAIAP2, BAIAP2L2, BAIAP3, BARD1, BCL11A, BCL2L15, BCO1, BEAN1, BEND2, BEND3, BEST2, BICDL2, BIK, BNIP5, BRINP1, BRINP2, BRINP3, BTNL3, BTNL9, C10orf67, C11orf21, C11orf97, C12orf42, C16orf95, C17orf107, C19orf73, C19orf84, C1QTNF8, C1orf226, C1orf53, C2CD4D, C2orf72, C4orf50, C5AR1, C5orf34, C8orf34, C8orf48, C9, CA6, CA7, CABP1, CABP7, CACNA1E, CACNB2, CACNG3, CACNG8, CADPS, CALCRL, CALHM3, CALHM6, CALML6, CALN1, CAMK2D, CAMKV, CAPN14, CARD10, CARMIL2, CASQ2, CASZ1, CATSPER1, CATSPER3, CATSPER4, CATSPERH, CCBE1, CCDC116, CCDC138, CCDC148, CCDC166, CCIN, CCKAR, CCL2, CCL26, CCM2L, CCN2, CCNA1, CCND3, CCNYL1, CCR10, CCR5, CD1D, CD200R1, CD226, CD244, CD300E, CD48, CD70, CD8A, CDC45, CDH10, CDH11, CDH18, CDH2, CDH24, CDH3, CDH6, CDRT15, CDRT4, CDX1, CELF2, CELSR1, CEP126, CERS1, CES4A, CFAP100, CFAP263, CFAP43, CFAP54, CFAP65, CFAP73, CFAP90, CFAP92, CFAP99, CFD, CFHR2, CHAC1, CHGA, CHI3L1, CHMP4C, CHRDL2, CHRNA3, CHRNA4, CHRNB3, CHST1, CIDEA, CIMIP5, CLCNKB, CLDN1, CLDN16, CLDN2, CLDN23, CLEC2A, CLEC4F, CLMP, CLPSL1, CLPSL2, CLSTN2, CLTCL1, CNFN, CNGA4, CNTN6, CNTNAP3, CNTNAP3B, COL12A1, COL15A1, COL17A1, COL19A1, COL8A2, COLEC10, COLQ, COMMD2, CORO2A, COX6A2, CPA4, CPLX1, CPLX3, CPN2, CPNE7, CRACDL, CREB3L1, CRISPLD2, CRLF2, CRYBB1, CRYBB2, CRYBB3, CRYGB, CRYGD, CRYM, CSK, CSMD1, CSMD2, CSTA, CX3CL1, CYB561, CYLC1, CYP1A1, CYP24A1, CYP26A1, CYP26C1, CYP27B1, CYP2A7, CYP2C19, CYP2F1, CYP4A11, CYP4X1, CYP7A1, CYSRT1, DAW1, DCAF12L1, DCBLD1, DCHS2, DDIAS, DEGS2, DENND11, DENND6B, DEUP1, DGAT2, DGKG, DGKH, DGKI, DHDH, DIP2A, DIRAS2, DKK1, DKK3, DLC1, DLG5, DLGAP4, DLK2, DLX4, DMD, DNAH14, DNAH5, DOC2B, DOK2, DOP1B, DPCD, DPEP3, DPP4, DPPA3, DPT, DPY19L2, DPYD, DPYS, DPYSL4, DRC7, DRD1, DSPP, DUSP13B, DUSP2, DUSP9, DYRK3, ECEL1, EDN1, EEF1AKMT3, EEF1G, EEIG2, EFCAB3, EFCAB5, EFHC2, EFNA5, ELFN2, ELSPBP1, EME2, EMP2, EMX1, ENTPD8, ENTREP2, EPB41L4A, EPCAM, EPHA5, EPHA7, EPHA8, ERAP1, ERG, ERICH5, ERN1, ETNK2, ETV1, ETV5, EXOC3L4, EXTL1, EXTL3, F11R, F12, F2RL2, F2RL3, FABP6, FADS3, FAM110C, FAM117A, FAM151A, FAM153A, FAM163B, FAM171A2, FAM180B, FAM209B, FAM219B, FAM227A, FAM237A, FAM3D, FAM81A, FAT2, FAT4, FATE1, FBN3, FBXO16, FCER1A, FCMR, FCN3, FCRL2, FCRL5, FER1L6, FETUB, FEZF2, FFAR2, FGF10, FGF11, FGF16, FHAD1, FHIP1A, FIBCD1, FILIP1, FIMP1, FKBP5, FNDC8, FOCAD, FOXO6, FOXP2, FOXP3, FRAS1, FRMD3, FRMPD3, FSIP1, FST, FUT9, FXYD7, GABRA1, GABRA5, GABRA6, GABRG1, GABRG3, GALNT12, GALNT16, GALNT17, GALNT9, GALR1, GALR3, GARIN6, GARNL3, GAS7, GASK1B, GCG, GCKR, GCM2, GCNT4, GDA, GDF6, GDPD2, GDPD4, GDPD5, GET4, GFPT2, GFRA1, GFY, GGN, GGTLC1, GHRHR, GHSR, GLB1L3, GLCE, GLIS1, GLIS2, GLOD5, GLRA3, GLRX2, GMNC, GNAT2, GNB4, GNG10, GNMT, GNRH2, GOLGA6L2, GOLGA7B, GOLGA8T, GOLT1A, GON7, GPA33, GPC5, GPD2, GPR132, GPR139, GPR150, GPR151, GPR160, GPR61, GPR63, GPRIN2, GPRIN3, GRIK3, GRK3, GRK6, GRM2, GSE1, GSG1L, GSTA1, GUCA1A, GUCY1A2, H2AJ, H2BW2, HAL, HAO2, HAS3, HBG2, HBQ1, HCRTR1, HCRTR2, HEMGN, HIVEP2, HJV, HOMER2, HPCAL1, HPX, HRCT1, HRH1, HRH2, HROB, HS3ST3B1, HS3ST4, HSF2BP, HTR1A, HTR1D, HYAL3, IDI2, IGF2BP1, IGFBPL1, IGFL4, IGSF21, IL11, IL13RA2, IL17REL, IL1RAP, IL36B, IL36R, IL4R, IL9R, ILDR2, IMPA2, INHA, INHBC, INKA1, INMT, INSYN2A, IPCEF1, IQANK1, IQCF3, IQSEC2, IRGM, IRX6, ISLR2, ITGA11, ITIH1, ITPRID1, IVNS1ABP, IYD, IZUMO4, JAKMIP3, JAM2, JPH1, JPH3, JSRP1, KALRN, KBTBD12, KCNA4, KCNB2, KCND1, KCNF1, KCNG1, KCNG3, KCNH3, KCNIP3, KCNJ1, KCNJ4, KCNK13, KCNK2, KCNK4, KCNK6, KCNK9, KCNMA1, KCNMB4, KCNN1, KCNN3, KCNS2, KCTD1, KCTD21, KHDRBS3, KIAA1217, KIAA1671, KIF12, KIF17, KIFC2, KL, KLF10, KLHL1, KLHL30, KLHL41, KLK7, KNCN, KNG1, KRT1, KRT18, KRT31, KRT34, KRT40, KRT5, KRT81, KRT83, KRT86, KRTCAP2, LAMC3, LBP, LDAF1, LHFPL5, LIMD2, LIN28B, LIN7A, LINGO2, LIPM, LMNTD2, LMO1, LMO3, LMO7, LNPEP, LOXL1, LPA, LPO, LRAT, LRCH1, LRMDA, LRP1B, LRRC20, LRRC55, LRRC56, LRRC8E, LRRIQ1, LRRN2, LRRN4, LRTM2, LSP1, LTBP4, LURAP1, LZTS1, MAEL, MAL2, MAOB, MAP3K15, MAP3K21, MAP3K8, MAP6, MAPK11, MAPK13, MAPK15, MARCHF1, MAT1A, MATK, MB, MBLAC1, MCTP1, MCTP2, MDFIC, MDGA2, MEIOC, MEIS3, MESP1, MGST1, MIP, MLIP, MMP16, MMP3, MNMIP1, MOGAT3, MORN3, MOSMO, MPP4, MPPED1, MRAP2, MRC2, MRGPRX2, MRPL38, MS4A15, MSC, MTTP, MTURN, MUC3A, MUC5B, MUCL1, MX2, MYADML2, MYBPH, MYH1, MYH4, MYH8, MYL4, MYO1C, MYOC, MYOCD, MYOZ2, MZB1, N4BP3, NAGS, NALF1, NANOGNB, NBEAL2, NDFIP2, NEGR1, NEURL1, NEURL1B, NEUROD1, NEUROD2, NFE2L3, NFIA, NGB, NGEF, NGFR, NHLH2, NHLRC1, NKAIN1, NKD2, NKPD1, NLGN1, NNAT, NOS1AP, NOTUM, NOXO1, NPAS2, NPFFR2, NPIPB8, NPM3, NPTX1, NPTX2, NPY1R, NR1I2, NR4A2, NR5A1, NREP, NRG1, NRG4, NT5C1A, NT5DC3, NTRK1, NTSR1, NUAK1, NUP62CL, NUTM2D, NXPH3, NXPH4, NYAP1, OAZ3, OCA2, OLFM3, OLFML2B, OPN1LW, OPN1SW, OPRD1, OPRL1, OPRM1, OPTC, OR2AJ1, OR2D2, OR2W3, OR52K2, OR6A2, ORAI2, ORC6, OSBPL10, OSBPL3, OTOA, OTUD6A, P3H2, PABPC1L, PAK5, PALM3, PALMD, PANX3, PAQR9, PARVB, PAX8, PBOV1, PCDH1, PCDH11X, PCDH11Y, PCDH17, PCDHAC2, PCOLCE2, PCP4, PCSK2, PCSK5, PDE1A, PDE1B, PDE2A, PDE4A, PDE4C, PDGFRL, PDZD2, PDZRN4, PEX19, PFN3, PGAP3, PGLYRP1, PGM2L1, PHACTR1, PHF24, PIK3C2G, PITPNM3, PKDCC, PKIB, PKP4, PLA2G4D, PLAUR, PLCD3, PLCZ1, PLEKHA5, PLEKHG7, PLG, PLK5, PNMT, PNPLA5, PNPLA7, POC5, POLE, POTEC, POTEH, POU6F2, PPEF1, PPFIA3, PPM1E, PPM1L, PPM1M, PPP1R1A, PPP1R3A, PRDM9, PRICKLE2, PRKAG2, PRKCE, PRKCG, PRKG1, PRMT2IP, PROKR2, PROM1, PROX2, PRPH, PRPH2, PRR15, PRR29, PRR7, PRRT3, PRSS38, PRSS48, PRX, PSCA, PSD, PSD4, PSG2, PSMG1, PTCHD1, PTGDR, PTGS2, PTH, PTK7, PTPN20, PTPN3, PTPN7, PTPRB, PTPRD, PTPRR, PTPRS, PTPRU, PXDN, PXT1, PYCR3, QSOX1, RAB11FIP4, RAB15, RAB26, RAB40AL, RABGEF1, RAC2, RAD54L, RALGPS2, RAMP3, RAP1GAP, RAP1GAP2, RASAL1, RASEF, RASGRP1, RASL11B, RASSF7, RAX2, RBFOX3, RBM20, RBM46, RCOR2, RCVRN, RECQL4, REEP2, REM2, RERGL, RESP18, RGMA, RGPD5, RGS13, RGS14, RGS21, RGS9, RHNO1, RHOF, RIBC2, RIIAD1, RIPK4, RIPOR1, RNF112, RNF113B, RNF2, RNF212, RNF31, RNF32, ROBO2, ROPN1L, RORC, ROS1, RP1, RPRML, RRAGD, RS1, RSPH9, RSPO1, RSPO4, RTN2, RUMY2, RXFP1, RYR3, S100A12, SAA4, SACK1B, SACK1C, SACK1F, SACK1H, SATB2, SATL1, SBSN, SCEL, SCGB3A2, SCML4, SCN3B, SCN4B, SCN9A, SCUBE1, SDK2, SDR16C5, SDR42E2, SDR9C7, SEC24D, SEL1L3, SEMA3A, SEMA3C, SEMA3D, SEMA3E, SEMA4A, SEMA4G, SEMA7A, SEPTIN10, SEPTIN12, SERF1A, SERPINI1, SERTM1, SERTM2, SEZ6, SFRP5, SFTPD, SGSM1, SH3GL2, SHANK1, SHB, SHISAL1, SIGLEC15, SIRPG, SKAP2, SLC10A5, SLC13A2, SLC15A1, SLC15A5, SLC17A7, SLC18A1, SLC1A6, SLC22A10, SLC22A25, SLC22A9, SLC26A1, SLC2A12, SLC34A1, SLC34A2, SLC35G1, SLC36A1, SLC36A2, SLC4A8, SLC5A1, SLC66A3, SLC6A17, SLC6A7, SLC7A4, SLC8A1, SLC8A2, SLC9C2, SLIT3, SLITRK1, SLITRK6, SMCO4, SMIM20, SMIM43, SMIM47, SMPD2, SMPDL3B, SMURF1, SNX32, SNX7, SOCS2, SOHLH1, SOST, SOWAHA, SOWAHB, SOWAHC, SOX30, SOX5, SPAG17, SPANXN4, SPATA16, SPATA22, SPATA2L, SPATA3, SPATA31H1, SPATA33, SPATC1L, SPDYC, SPHKAP, SPIB, SPIC, SPINK14, SPINK6, SPMIP5, SPMIP9, SPR, SPRN, SPRR2B, SPTBN5, SRD5A3, SSMEM1, SSUH2, ST14, ST3GAL1, STAB2, STAMBPL1, STARD13, STARD5, STUM, STX1A, STX3, STXBP5, STYXL2, SULF1, SULT1A1, SULT1A2, SUSD6, SV2B, SYNGR4, SYNPO, SYNPO2, SYT3, SYT5, SYT6, SYT7, TARM1, TAS2R7, TATDN2, TBC1D1, TBC1D21, TBC1D26, TBPL1, TBR1, TCL1A, TCP11, TDRD12, TDRD15, TDRD5, TEKTL1, TEX101, TEX2, TEX26, TFR2, TINAG, TINCR, TIPE1, TKFC, TLE4, TM4SF19, TM4SF5, TM6SF1, TMC3, TMEM102, TMEM121B, TMEM158, TMEM163, TMEM171, TMEM178A, TMEM200B, TMEM215, TMEM233, TMEM236, TMEM266, TMEM271, TMEM31, TMEM38A, TMEM52, TMEM61, TMEM63C, TMEM74, TMEM74B, TMIE, TMPRSS3, TMPRSS7, TNIK, TNIP3, TNN, TNNT1, TNNT3, TOP6BL, TP53I11, TPO, TPST2, TRAIP, TRAPPC3L, TRH, TRHR, TRIM14, TRIM17, TRIM21, TRIM46, TRIM5, TRIP13, TRMT9B, TRPM3, TRPM4, TSHZ1, TSHZ3, TSKU, TSLIG3C, TSPAN1, TSPAN16, TSPAN19, TSPAN32, TSPEAR, TSTD1, TTC23L, TTC29, TTC39B, TTC9, TTC9B, TTLL8, TUBB8B, TULP1, TVP23C, TXNDC5, UCN3, ULBP1, ULBP2, ULBP3, ULK3, UMODL1, UNC13B, USP26, USP35, USP6NL, UST, VIPR1, VPS13A, VPS41, VSIG1, VWA2, VWA3A, VWA5A, VWC2L, WDR93, WDR97, WNT10B, WNT11, WNT4, WNT7B, WNT9A, XKR4, XKR7, XKRX, ZACN, ZBTB46, ZBTB7C, ZC2HC1B, ZC3HAV1L, ZDHHC12, ZDHHC19, ZDHHC22, ZFHX3, ZFPM2, ZNF208, ZNF470, ZNF575, ZNF729, ZNF732, ZNF763, ZNF831, ZNF860, ZNF99, ZNG1F, ZP2, ZSWIM2

Column: mmc3.xlsx-Table_S3-Unnamed_44
Genes (1589): A2M, ABCB4, ABCC4, ABCD1, ABHD11, ABHD12, ABHD15, ABI3, ABR, ACAP2, ACP3, ACSF2, ACSL5, ACSM5, ACTR2, ACTR3, ACY3, ADA2, ADAM10, ADAM28, ADAMTSL2, ADAMTSL4, ADAP2, ADCY7, ADGB, ADGRG1, ADGRG5, ADGRG6, ADPGK, ADPRH, ADRB2, AFF1, AFG2A, AGMAT, AGPAT2, AIDA, AKAP10, AKAP13, AKAP17A, AKNA, AKR1A1, ALDH16A1, ALDH3B1, ALG13, ALOX5, ALOX5AP, ALPK1, AMPD3, ANGPTL6, ANKMY1, ANKRD11, ANKRD22, ANKRD44, ANOS1, ANP32A, ANXA11, ANXA2R, ANXA4, ANXA5, ANXA9, AOAH, AP1B1, AP3B1, APAF1, APBB1IP, APEX2, APOBEC3D, APOBEC3G, APOBR, APOC1, APOL1, APOL6, APPL2, ARAP1, ARFIP1, ARGFX, ARHGAP12, ARHGAP15, ARHGAP17, ARHGAP22, ARHGAP24, ARHGAP25, ARHGAP26, ARHGAP27, ARHGAP30, ARHGAP31, ARHGAP4, ARHGAP45, ARHGAP6, ARHGAP9, ARHGDIB, ARHGEF1, ARHGEF19, ARHGEF40, ARHGEF6, ARID1A, ARID3A, ARID5A, ARL11, ARL5A, ARL5C, ARPC1B, ARPC3, ARPC4, ARRB1, ARRB2, ARRDC2, ARRDC5, ASCL2, ASCL3, ASCL4, ASF1B, ASGR2, ASXL2, ATF6, ATF7IP, ATF7IP2, ATG16L2, ATM, ATP10D, ATP11C, ATP2A3, ATP7A, ATP8B3, ATP8B4, AXL, AZIN2, B2M, B3GNT5, B4GALT1, BACH1, BATF, BATF3, BAZ1A, BCAR3, BCL2L11, BCO2, BHLHE41, BIK, BIN1, BIN2, BLNK, BLVRB, BMF, BMP2K, BNC2, BRCA2, BROX, BST2, BTBD19, BTG2, BTK, C10orf105, C11orf21, C11orf65, C12orf75, C14orf119, C16orf54, C19orf38, C19orf84, C1QA, C1QB, C1QC, C1RL, C1orf162, C1orf54, C3, C3AR1, C5AR2, C6orf62, C9, CAB39, CABP4, CACNA2D4, CALCR, CALHM4, CAP1, CAPG, CAPZB, CARD11, CARD14, CARD6, CARD8, CARD9, CASP1, CASP10, CASP4, CASP5, CASP8, CASS4, CBFB, CBL, CCDC137, CCDC17, CCDC194, CCDC50, CCDC60, CCDC69, CCDC73, CCDC88B, CCDC89, CCDC97, CCDC9B, CCL2, CCL20, CCM2, CCND1, CCND3, CCR1, CCR5, CCRL2, CD14, CD180, CD19, CD1D, CD226, CD244, CD274, CD2AP, CD300A, CD300C, CD300LB, CD300LF, CD302, CD33, CD37, CD4, CD40, CD40LG, CD53, CD58, CD68, CD69, CD7, CD74, CD79A, CD84, CD86, CD93, CD99, CDC14A, CDCP1, CDH23, CDK6, CDKN2A, CDKN2B, CDYL, CEACAM21, CEACAM4, CEBPA, CEBPB, CEBPD, CEBPE, CEBPG, CECR2, CFAP74, CFD, CFLAR, CGAS, CH25H, CHCHD7, CHCT1, CHD1, CHD7, CHD9, CHEK2, CHIA, CHIT1, CHRFAM7A, CHST11, CHST14, CHSY1, CIDEB, CIITA, CIMAP1B, CIMIP2B, CISH, CLCN5, CLDN3, CLDN7, CLDN9, CLEC17A, CLEC19A, CLEC1A, CLEC2D, CLEC5A, CLEC7A, CLEC9A, CMIP, CMKLR1, CMPK2, CMTM3, CMTM6, CMTM7, CMTR2, CNGA1, CNPY3, CNTLN, CNTRL, COL8A2, COLGALT1, COMMD10, COQ2, CORO1A, CORO1B, COTL1, CPA6, CPED1, CPQ, CPT2, CPVL, CREB3L2, CREBL2, CREG1, CRYBB1, CSF1R, CSF2RA, CSF2RB, CSF3R, CSGALNACT1, CTAGE1, CTBP2, CTBS, CTDSP1, CTF1, CTLA4, CTSB, CTSC, CTSH, CTSS, CTSZ, CTTNBP2NL, CX3CR1, CXCL10, CXCL12, CXCL16, CYB561A3, CYBA, CYBC1, CYBRD1, CYP26C1, CYP8B1, CYRIB, CYSLTR1, CYTH4, CYTIP, CYTL1, DAB2, DAGLB, DAP, DAPP1, DCLRE1C, DCP2, DDB2, DDX43, DDX5, DDX59, DDX60, DDX60L, DEF6, DENND11, DENND1C, DENND2D, DENND3, DENND4B, DEPDC7, DEPTOR, DERA, DGKA, DHRS3, DHRS9, DHX58, DIAPH2, DIP2A, DIP2B, DISC1, DISP1, DLEC1, DNAJC13, DNAJC5, DNASE1L1, DNASE2, DNM2, DOCK10, DOCK11, DOCK2, DOCK4, DOCK6, DOCK8, DOK1, DOK3, DPEP2, DPEP3, DPP4, DPYS, DRAM2, DRC9, DTNBP1, DTX2, DTX3L, DUSP22, DYRK4, EBI3, EDA, EDA2R, EDEM2, EED, EEIG2, EFCAB13, EHBP1L1, EHD4, ELF1, ELF4, ELK3, ELL, ELMO1, ELMO3, EMB, EME1, EMILIN1, EML4, ENG, ENGASE, ENPP7, ENTPD1, EPB41, EPB41L2, EPOR, EPSTI1, ERAP2, ERMAP, ERP27, ESRRB, ETFA, ETS2, ETV5, ETV6, EVI2A, EVI2B, EXPH5, F2RL1, FAM110A, FAM111A, FAM114A1, FAM149A, FAM177B, FAM180B, FAM209A, FAM3B, FAM78A, FAM89A, FBP1, FBXO5, FCER1G, FCGR1A, FCGR2A, FCGR2B, FCGR3A, FCGRT, FCHSD1, FCHSD2, FERMT3, FES, FEZ2, FFAR2, FFAR3, FFAR4, FGD2, FGD3, FGD4, FGF20, FGL1, FGL2, FHIT, FHOD1, FIRRM, FKBP15, FKBP5, FLI1, FMNL1, FMNL3, FMO4, FMO5, FOLR2, FOS, FOXN3, FOXO3, FOXP2, FPR1, FPR2, FPR3, FRMD4A, FRRS1, FUOM, FYB1, FYCO1, FZD2, GAA, GAB2, GAB3, GAK, GAL3ST4, GALM, GALNT1, GALNT10, GALNT2, GANC, GAPT, GAS6, GASK1B, GATAD2A, GBP1, GBP3, GCNT2, GCSAML, GDI2, GDPD3, GDPD4, GHRL, GIMAP1, GIMAP2, GIMAP4, GIMAP5, GIMAP6, GIMAP7, GIMAP8, GIP, GIPC3, GLB1L, GLIPR1, GM2A, GMFG, GMIP, GNA13, GNA15, GNAI2, GNB4, GNG13, GNG5, GNG7, GNGT2, GNLY, GOLGA8H, GOLGA8K, GOLGA8M, GOLGA8O, GOLGA8Q, GP9, GPAT2, GPBAR1, GPCPD1, GPN3, GPR132, GPR160, GPR183, GPR34, GPR65, GPR84, GPRIN3, GPX1, GRAP, GRAPL, GRB2, GRHL3, GRK1, GRN, GSAP, GSDMA, GSDMD, GSN, GSTM2, GSTM4, GTF2E1, GTSF1, GYPC, H2AC20, H2AC21, H2AJ, H2BC18, H2BC21, HAAO, HACD4, HAMP, HAUS4, HAVCR1, HAVCR2, HCK, HCLS1, HCST, HDAC9, HECA, HELB, HERC5, HESX1, HEXA, HHEX, HK2, HLX, HMG20B, HMOX1, HNMT, HOMER3, HPGDS, HPS1, HPS3, HPSE, HS3ST4, HSD17B11, HSPBAP1, HTR2B, HTRA1, HTRA4, HVCN1, ICAM1, ICAM2, ICOSLG, IER2, IFFO1, IFI16, IFI35, IFI44, IFI44L, IFIH1, IFIT2, IFNAR2-IL10RB, IFNE, IFNGR1, IFNGR2, IGSF10, IGSF21, IGSF6, IKBIP, IKBKB, IKZF1, IKZF3, IL10, IL10RA, IL10RB, IL12RB1, IL13RA1, IL15RA, IL16, IL17RA, IL18, IL18BP, IL1A, IL1B, IL1RAP, IL21R, IL27, IL2RG, IL3RA, IL4I1, IL4R, IL6, IL6R, IL6ST, ILDR1, IMPA2, INKA1, INPP5D, INPPL1, INSC, INSL6, IPCEF1, IRAG2, IRAK1, IRAK2, IRAK3, IRAK4, IRF1, IRF2, IRF3, IRF5, IRF6, IRF7, IRF8, ITGA5, ITGA9, ITGAL, ITGAM, ITGAX, ITGB2, ITGB5, ITGB7, ITM2B, ITPKB, ITPR2, ITPRIP, ITPRIPL1, JAK2, JAK3, JAZF1, KANK2, KAT6A, KBTBD12, KCNE3, KCNJ1, KCNK13, KCNK6, KCNMB1, KCNQ1, KCNQ3, KCTD12, KCTD19, KCTD5, KDM7A, KHNYN, KIF20B, KLF3, KLHL18, KLHL33, KLHL6, KLK7, KLRF1, KLRF2, KRCC1, KRT23, KYNU, LACTB2, LAIR1, LAIR2, LAP3, LAPTM5, LARP7, LAT2, LCAT, LCP1, LCP2, LDLRAD4, LGALS9, LGMN, LGSN, LHFPL1, LHFPL2, LILRA4, LILRB1, LILRB2, LILRB4, LIMS1, LINC02798, LIPC, LIPG, LIPM, LLGL2, LMNTD2, LMO1, LMO2, LOXL3, LPAR1, LPAR5, LPAR6, LPCAT2, LPIN2, LPP, LPXN, LRCH1, LRMDA, LRR1, LRRC18, LRRC25, LRRC69, LRRC74A, LRRK1, LRRK2, LTB4R, LTBP2, LTBR, LTC4S, LY6K, LY86, LY96, LYL1, LYN, LYST, LYVE1, LYZ, M1AP, MAF, MAMDC2, MAML2, MAML3, MAN2B1, MANBA, MAP1LC3B2, MAP3K1, MAP3K3, MAP3K5, MAP3K7CL, MAP3K8, MAP4K1, MAP4K4, MAP7D3, MAPKAPK3, MARCHF3, MBD4, MBNL1, MBNL3, MCF2L, MCM3, MCM5, MCM9, ME2, MED13L, MEF2A, MEF2C, MEFV, MEI4, MEP1A, MERTK, METTL27, MFNG, MFSD1, MFSD12, MGAT1, MGAT4A, MGAT5, MGME1, MGMT, MGST2, MILR1, MIOS, MIS18BP1, MKNK1, MLANA, MLKL, MLXIP, MLXIPL, MMP14, MMP2, MMRN1, MNDA, MOB1A, MOB1B, MOB3A, MOCOS, MORC1, MOS, MOV10L1, MPEG1, MPPE1, MR1, MRC2, MRO, MS4A14, MS4A4A, MS4A6A, MS4A6E, MSL3, MSLN, MSN, MSR1, MTHFD1L, MTIF2, MTMR10, MTMR14, MX1, MX2, MYBPC3, MYBPH, MYCL, MYD88, MYEOV, MYH9, MYLK2, MYO15B, MYO1A, MYO1F, MYO1G, MYO7A, MYO9B, MYOF, MYOZ2, NAA20, NABP1, NAGA, NAGK, NAIP, NAPSA, NAT1, NAV3, NBPF6, NCF1, NCF2, NCF4, NCK1, NCK2, NCKAP1L, NCKAP5L, NCMAP, NCOA3, NCOR2, NEK3, NEK6, NEK7, NFAM1, NFATC1, NFATC2, NFATC3, NFIC, NFKB2, NIBAN1, NINJ1, NIPBL, NIPSNAP3B, NLRC4, NLRC5, NLRP1, NLRP3, NLRP4, NMI, NMRK1, NOD1, NOL8, NPC1, NPC2, NPL, NRIP1, NRP2, NT5C, NUAK2, NUDT14, NUMB, NUP62CL, NXN, OAS1, OAS2, OAS3, OASL, OGFRL1, OLFML2B, OLFML3, OLR1, OPRM1, OR52K2, ORAI3, OSBPL11, OSCAR, OSTF1, OTOS, OTUD1, OTULIN, OTULINL, OXER1, P2RX1, P2RX4, P2RX7, P2RY12, P2RY13, P2RY6, P3H2, PABPC1, PABPC4, PACSIN2, PADI1, PADI2, PAG1, PALD1, PAN3, PANK2, PAOX, PAQR5, PARP10, PARP12, PARP14, PARP15, PARP4, PARP9, PARVG, PATL2, PAX8, PCBD2, PCDH12, PCED1B, PCK2, PDCD1LG2, PDE3B, PDGFB, PDK4, PDLIM2, PDPN, PEAK3, PEBP4, PELI1, PELI2, PFKFB2, PFKFB3, PGCKA1, PGGHG, PGGT1B, PGM2, PGM5, PHAF1, PHF11, PHF20, PHYKPL, PIAS1, PICALM, PIEZO1, PIGX, PIK3AP1, PIK3CD, PIK3CG, PIK3R5, PILRA, PKN1, PKN2, PLA2G15, PLA2G4A, PLA2G7, PLAAT4, PLAC8, PLAG1, PLAT, PLAU, PLAUR, PLB1, PLBD1, PLCB2, PLCG2, PLCL2, PLD1, PLD2, PLD4, PLEK, PLEKHA2, PLEKHF2, PLEKHG4, PLEKHG5, PLEKHO1, PLIN3, PLK3, PLSCR1, PLVAP, PLXDC2, PMEPA1, PMFBP1, PNP, PNPO, POGLUT3, POLA2, POLD4, POMC, POPDC1, PPARD, PPM1J, PPM1M, PPM1N, PPP1R3B, PPP6R2, PPT1, PRAM1, PRDM1, PRDM11, PREX1, PRICKLE3, PRIM2, PRKCD, PRKCH, PRKD3, PROCA1, PROCR, PROX2, PRPF38B, PRR11, PRR15, PRR15L, PRR5, PRRG4, PSD4, PSMA1, PSMB10, PSTPIP2, PTAFR, PTBP3, PTCRA, PTER, PTGER4, PTGS1, PTPN14, PTPN18, PTPN6, PTPRC, PTPRCAP, PTPRE, PTPRJ, PTTG1IP, PWP2, PXDC1, PXN, PYCARD, PYGL, QPRT, RAB10, RAB1A, RAB20, RAB29, RAB31, RAB32, RAB35, RAB38, RAB39A, RAB3IL1, RAC1, RAC2, RAD51B, RAD9B, RAP1A, RAP2C, RAPGEF1, RAPSN, RASA3, RASAL3, RASGEF1C, RASGRP4, RASL11A, RASSF1, RASSF3, RASSF4, RASSF8, RB1, RBM19, RBM43, RBM46, RBM47, RCBTB1, RCBTB2, RCC2, RCN3, RCSD1, RD3, REEP4, REL, RELB, RENBP, RESF1, REST, RFC2, RFWD3, RGL3, RGS1, RGS10, RGS18, RGS19, RHBDD1, RHBDF2, RHOG, RHOH, RHOQ, RIGI, RILPL2, RIN2, RIN3, RINL, RMC1, RNASE6, RNASEL, RNASET2, RNF125, RNF135, RNF144B, RNF166, RNF19B, RNF213, RPGRIP1, RPH3AL, RPS6KA1, RPS6KA4, RREB1, RSRC1, RTCB, RTP4, RTTN, RUBCNL, RUMY1, RUMY2, RUMY4, RUNX1, RUNX2, RYR1, S100A11, S100Z, SALL1, SAMD9, SAMD9L, SAMHD1, SAMSN1, SASH3, SAT1, SBK2, SBNO2, SCAF11, SCAMP2, SCARF1, SCIMP, SCIN, SDCCAG8, SEC24D, SEL1L, SELENBP1, SELL, SELPLG, SEMA4D, SEPSECS, SERPINA1, SERPINB1, SERPINB6, SERPINB9, SERPINE1, SERPINF1, SERPINF2, SERTAD3, SERTM2, SETX, SF3B1, SFMBT2, SFT2D2, SFXN2, SGMS1, SH2B3, SH3BGRL, SH3BP1, SH3BP2, SH3KBP1, SH3RF3, SH3TC1, SHE, SHKBP1, SHLD1, SHMT1, SIGLEC10, SIGLEC11, SIGLEC12, SIGLEC7, SIGLEC8, SIGLEC9, SIGLECL1, SINHCAF, SIPA1, SIPA1L2, SIRAL2, SIRPB2, SIRPD, SKAP2, SKI, SKIL, SLC11A1, SLC12A4, SLC12A7, SLC15A2, SLC15A3, SLC16A3, SLC16A5, SLC17A9, SLC18A1, SLC1A5, SLC23A3, SLC24A1, SLC25A13, SLC25A19, SLC25A37, SLC25A45, SLC29A3, SLC2A5, SLC2A7, SLC2A9, SLC35D2, SLC37A2, SLC37A4, SLC38A10, SLC38A4, SLC40A1, SLC43A2, SLC43A3, SLC46A3, SLC49A3, SLC4A2, SLC4A7, SLC67A1, SLC7A6, SLC7A6OS, SLC7A7, SLC8A1, SLC8B1, SLC9A9, SLCO2B1, SLFN11, SLFN12, SLFN13, SMAD3, SMAD6, SMAD7, SMAP2, SMCO4, SMCR8, SMIM35, SMLR1, SMPD2, SMURF1, SMURF2, SMYD4, SNX11, SNX13, SNX18, SNX2, SNX20, SNX22, SNX29, SOAT1, SOCS6, SON, SORL1, SOWAHD, SP100, SP110, SP140, SP140L, SPECC1, SPHK1, SPI1, SPINT1, SPMIP4, SPNS2, SPNS3, SPP1, SPRED1, SPTLC2, SPTLC3, SQOR, SRGN, SRRM2, SSH1, SSPN, ST3GAL1, ST3GAL6, ST6GAL1, ST6GALNAC3, ST8SIA4, STAB1, STAG1, STAG2, STAMBPL1, STAT5A, STAT6, STEAP3, STING1, STK10, STK17A, STK17B, STK26, STK3, STK4, STOM, STPG4, STX11, STX16, STX7, STXBP2, STYXL2, SUCLG2, SUCNR1, SUMF1, SUSD3, SUSD6, SWAP70, SWSAP1, SYK, SYNDIG1, SYNGR2, SYT6, SYTL3, TAB2, TAGAP, TAL1, TANC1, TANGO2, TAPBPL, TASL, TBC1D1, TBC1D12, TBC1D14, TBC1D16, TBC1D22A, TBC1D2B, TBC1D4, TBC1D5, TBC1D9, TBX10, TBX19, TBXAS1, TCF12, TCIRG1, TDRD10, TEC, TEP1, TEX14, TFCP2L1, TFEB, TFEC, TGFA, TGFB1, TGFBR1, TGFBR2, TGIF2, TGIF2-RAB5IF, THEMIS2, TICAM1, TIFA, TIFAB, TIGAR, TIGD4, TIMD4, TLDC2, TLN1, TLN2, TLR1, TLR10, TLR2, TLR3, TLR4, TLR5, TLR7, TLR8, TM6SF1, TMBIM1, TMC6, TMC8, TMCC3, TMCO4, TMEM106A, TMEM119, TMEM150B, TMEM154, TMEM156, TMEM176A, TMEM176B, TMEM220, TMEM236, TMEM243, TMEM255B, TMEM273, TMEM51, TMEM52B, TMEM71, TMEM86A, TMIGD2, TMIGD3, TMLHE, TMPRSS4, TMT1A, TNFAIP2, TNFAIP3, TNFAIP8, TNFRSF10A, TNFRSF10B, TNFRSF10C, TNFRSF10D, TNFRSF11A, TNFRSF12A, TNFRSF13C, TNFRSF14, TNFRSF1A, TNFRSF1B, TNFSF10, TNFSF14, TNFSF18, TNFSF8, TNIP2, TNNI2, TNRC18, TNS3, TOMM20L, TOR4A, TP53INP1, TPCN1, TPK1, TRAF3IP3, TRAK1, TREM2, TREML1, TREML4, TREX1, TRIB1, TRIM21, TRIM22, TRIM25, TRIM5, TRIM50, TRIM56, TRIP10, TRMT2B, TRPM2, TRPV2, TRPV4, TSPAN14, TSPAN15, TSPAN32, TSPAN33, TTC38, TTC7A, TTF2, TUBB8B, TUT7, TYMP, TYROBP, UBA7, UBAC1, UBAC2, UBE2E1, UBE2E2, UBL3, UCP2, UNC13D, UNC45B, UNC93B1, UPK3A, USP15, USP4, USP53, USP6NL, UVRAG, VAMP8, VASH1, VASP, VAV1, VENTX, VNN2, VPS13C, VSIG4, VSIR, WAPL, WAS, WASF2, WASHC3, WASHC4, WDFY2, WDFY4, WDR70, WDR81, WDR91, WIPF1, WIPI1, WNT2B, WNT5A, WWP2, XAF1, XBP1, XIRP1, ZBP1, ZBTB24, ZBTB42, ZBTB7B, ZC3H12A, ZC3H12D, ZC3HAV1, ZDHHC19, ZFAND6, ZFHX3, ZFP36, ZFP36L1, ZFX, ZMYND15, ZNF100, ZNF114, ZNF124, ZNF217, ZNF257, ZNF263, ZNF267, ZNF317, ZNF467, ZNF490, ZNF580, ZNF592, ZNF600, ZNF609, ZNF652, ZNF691, ZNF703, ZNF710, ZNF813, ZNF816, ZNF846, ZNF888, ZNF93, ZNG1F, ZNRF2, ZSWIM6, ZSWIM9
